Paper: PMC4199739
Source: Rummagene, which extracts columns of genes from supplementary tables. Genes are given as human symbols even where the study used another organism, and not in the table's order.

Column: pone.0110610.s003.xls-Sheet1-symbol
Caption: with APOD, APOM, APOE, APOA5, PON1, CAV1, CAV3, ABCA1 and ABCG1 (Fig. 4B and **Table S2**)  Top score cholesterol genes of the subclass cholesterol export in terms of correlations of expression levels with regulative apoptotic caspases in human brain. Values are shown for all caspases.(XLS)  Click here for additional data file
Genes (21): BDP1, CASP2, CDC42BPB, CDK5RAP1, DAXX, DENND6A, FTSJ3, FYCO1, GPAM, GPR137B, KAT2B, KCNS3, LCP1, MARK2, PLGRKT, RBM45, SMIM14, TNIP2, UNC93B1, URM1, VNN1

Column: pone.0110610.s002.xls-Sheet1-Unnamed_0
Caption: compared. We selected a 1.5 fold cut-off and globally 24 genes were significantly down-regulated (**Table S1**)  Genes down-regulated>1.5 fold in U87MG cells silenced for Caspase-2. (XLS)  Click here for additional data file
Genes (8): ABCA1, ABCG1, APOA5, APOE, APOM, CAV1, CAV3, PON1

Column: pone.0110610.s006.xls-Sheet1-Unnamed_0
Caption: TSPO, CYP7B1, CYP8B1 and CYP19A1 show the highest positive correlation scores (Fig. 6 and **Table S5**)  Top score cholesterol genes of the subclass steroid and bile acid synthesis in terms of correlations of expression levels with regulative apoptotic caspases in human brain. Values are shown for all caspases.(XLS)  Click here for additional data file
Genes (5): CYP19A1, CYP51A1, CYP7B1, CYP8B1, TSPO

Column: pone.0110610.s004.xls-Sheet1-Unnamed_0
Caption: the addition of CASP1 cluster together. In particular strong positive correlations (Fig. 5 and **Table S3**)  Top score cholesterol genes of the subclass cholesterol biosynthesis in terms of correlations of expression levels with regulative apoptotic caspases in human brain. Values are shown for all caspases.(XLS)  Click here for additional data file
Genes (6): CYB5R3, CYP51A1, DHCR7, HMGCR, LSS, MVK

Column: pone.0110610.s008.xls-Sheet1-Unnamed_0
Caption: several apolipoprotein genes, but it positively correlates with NPC1, VLDLR, SOAT1, SNX17 and VPS4B (**Table S7**)  Top score cholesterol genes in terms of correlations of expression levels with caspase-7 in human liver. Values are shown for all caspases.(XLS)  Click here for additional data file
Genes (5): NPC1, SNX17, SOAT1, VLDLR, VPS4B

Column: pone.0110610.s005.xls-Sheet1-Unnamed_0
Caption: LDLR, LRP2, LRP5, MSR1, LIPG, SCARF1, GPIHBP1, NPC2, LAMTOR1 and LDLRAP1 (Fig. 5 and **Table S4**)  Top score cholesterol genes of the subclass cholesterol adsorption/import in terms of correlations of expression levels with regulative apoptotic caspases in human brain. Values are shown for all caspases.(XLS)  Click here for additional data file
Genes (12): APLP2, GPIHBP1, LAMTOR1, LDLR, LDLRAP1, LIPG, LRP1, LRP2, LRP5, MSR1, NPC2, SCARF1
